Gene lists read by software from the paper's tables and supplementary files (Rummagene). Names were converted to human gene symbols, whatever the organism studied; row order is not kept.

Genes (13): SLC6A15, CRTC3, FHIT, TAOK1, ITPK1, FHDC1, DYNC1I1, MTO1, NEK5, NBPF4, NR3C1, CATSPER2, TTL
Column: Table_2.xlsx-PB_variants-All_protein_coding_genes

Genes (7): BTBD9, OBI1, SORCS3, WDR27, CEP164, SLC39A11, ACOT11
Column: Table_2.xlsx-45RA_SV-OverlapGenes

Genes (10): F2R, C6orf120, FAM151A, BACE1, GLO1, F2RL1, TRABD2B, SSTR2, CTAGE1, MYC
Column: Table_2.xlsx-45RA_SV-NearestNonOverlapGene

Genes (9): BTBD9, OBI1, SLC39A11, ACOT11, SORCS3, SPATA17, CEP164, ULK4, WDR27
Column: Table_2.xlsx-45RA_variants-All_protein_coding_genes

Genes (13): ZFP82, MN1, AKAP13, HERC2, CSMD1, AGBL1, AHRR, TEX51, COLGALT2, CDC16, CAPN8, GPR158, PTPRN2
Column: Table_2.xlsx-CB_variants-All_protein_coding_genes

Paper: PMC11004344
